Paper: PMC8421676
Source: Rummagene, which extracts columns of genes from supplementary tables. Genes are given as human symbols even where the study used another organism, and not in the table's order.

Column: Table_1.DOCX-0-Gene
Caption: clinically relevant candidate genes causing PWS phenotype in this patient and other family members (**Supplementary Table 1**)  The variants identified in WES for the family  Click here for additional data file
Genes (10): ANK3 TRAPPC9 BCL11A CEP135 PNPT1 SHROOM4 DOLK COQ9 SCN8A SLC12A3
